Gene lists read by software from the paper's tables and supplementary files (Rummagene). Names were converted to human gene symbols, whatever the organism studied; row order is not kept.

Genes (5): MSH5, ARHGEF15, ATP5PF, PLEKHM1, C3
Column: 12864_2016_Article_2685.nxml--Samples
Caption: we obtained almost 53.99 billion 200 bp paired-end clean reads. Among the clean reads, **1**  Statistics of transcriptome sequencing data in different samplesA1B2C3D4E5F6G7H8I9

Paper: PMC4875595
